Paper: PMC5013636 (part 2 of 2)
Gene lists read by software from the paper's tables and supplementary files (Rummagene). Names were converted to human gene symbols, whatever the organism studied; row order is not kept.

Column: ncomms12601-s5.xlsx-SP1-Groups
Caption: Supplementary Data 4GSEA results in transcription factor (TRANSFAC) analysis
Genes (375): SSX2IP NCOA5 ADAMTSL5 TDRKH HOXA1 MELK RRBP1 POC1A CDH3 ARTN SLCO5A1 LTBR AP3D1 RAB22A KCNQ5 YWHAZ RBFOX1 NXT2 ATRNL1 VAX1 SLC16A1 HSPH1 CCDC88A HOXB7 TUBA1C JUP PNPT1 PLK4 RANBP1 THSD1 SFR1 TXN CDC25B KCNC3 CHST11 UCHL5 ITGB1 MAZ PSMD1 COXFA4L2 NOSIP ZMYM1 TXNDC12 OSTC DYNLL1 LRAT SLC38A1 JAG1 DLL3 PLEC ACTR2 PKP3 PHF23 ATP13A2 SALL1 CPNE1 P3H1 MOSPD3 CEMIP ORC1 CNFN CKAP2L CDCP1 IGF2BP1 TFAP4 HS3ST3B1 CAD EIF4G1 ARPC5 COLGALT1 PLS3 MRPS7 ADAMTS2 HMOX2 LIMD2 FASLG WNT10A ANKRD13B KCTD5 ATP8B3 NELL2 SKA2 IFRD2 AMMECR1 PDIA6 TRAPPC1 VWA3B NRAS TTF2 NAGS DYNC2I2 E2F3 ARPC5L MTHFD1L ADAM23 SSR4 DSG2 P2RY6 CSTF3 EIF4G2 TGDS WDR12 RGS20 CALR GDNF ORC6 CDC25A ACTL6A SLC17A9 BTBD10 OGDHL FKBP3 NCAPD2 ANLN GINS4 ANP32A MAFB FBXL19 YIPF1 GABRD HAUS1 HTR7 DPF1 OIP5 KIFAP3 ST8SIA2 XPR1 SH2D3C SEZ6L2 TMEM54 RNF2 SLC6A15 PLSCR3 WNT5A SMC4 PTPN6 HSPB1 POLR1G NOL6 MRPL17 NECTIN1 MCM7 MAPKAP1 RNF8 RABGGTA MOGS DPP3 CSE1L PRR11 GAPDH INTS7 RPS6KA4 PLPPR2 STARD3NL CCDC51 MCU DHFR AQP11 MRPL51 PIGW DSC2 RPS19BP1 CRELD2 INSRR RNF34 GLO1 SOX12 APLN ENTPD7 HTRA2 POLR3G TSEN34 RAB10 DENR CCT2 ABCB10 SGIP1 RALB PLCB3 CHTF18 TRIM59 HMBS FBXL2 MON1A GLMN SHC1 H4C16 IGF2BP3 SLC7A1 SOX2 CAND1 ACTR5 SHARPIN SLC7A8 ADAM10 ICAM5 CEP41 CALU TCEANC2 RPL36AL INA MAPK6 ETAA1 CDC37 TMED9 CENPN RELL2 JKAMP SLC6A11 SANBR HPS6 ENAH ATR RTN2 SV2A TRPC4 DUSP7 PFN1 KLK8 MRPS17 ST8SIA4 PUS7L CCNE1 PRDM13 BLM DERA CCT3 EYA4 PRKAB2 AHCY TRIM27 MFNG POLR2H IER5L HSPA8 NEIL3 SLC26A6 GSTP1 HDAC1 SNAPC2 NPM3 TNFRSF21 CYP24A1 ING2 PTHLH UBA6 P3H4 GPC2 STX1A RAB31 ASPHD1 PPP4R4 ATP6V0E1 IMPDH1 AP1S1 COA7 NUDCD1 SPSB2 DDX39A KIF2C VPS72 RNF145 TCIRG1 ASCC3 TMPO CAPNS1 TPD52L2 PAQR4 SYT5 YWHAQ RHOG POLR3F FBN2 PDLIM7 MORF4L2 ITGA6 JPT1 USP5 WDR44 EAF2 VPS29 TIPRL SLC39A3 TAX1BP3 SKA1 B4GALT2 RASGEF1A CELSR3 CDK5R1 SEC61G CFL1 REEP1 CA10 TFPI2 RCN2 ALG10 DRAP1 YARS1 PSMA5 GNG4 CENPH ATF5 CAP1 TEAD2 SLC9A5 SUPT20H NUP62 CDK1 MTSS1 DNM1L IL11 NUSAP1 ZNF281 AUP1 PAFAH1B3 GORAB IPO13 NDC1 CDK5R2 BRIP1 KTN1 MGAT4B CHPF SLC2A1 ITGA3 MKKS TIMELESS YEATS2 PRPSAP2 DCTPP1 POFUT4 TOX2 GPR180 WNT7A FHOD1 PLK1 GNA15 CCT7 CNPY3 COPS6 TLX2 ATG5 TNFRSF12A PRKACB SGO2 KCNK10 TBCB NTRK1 PPP1CA TNNT1 KIF20B RHCG FLYWCH2 PCGF1 EXO1 CDCA3 CIAO2A AP2M1 MMP14 RHEBL1 GPR50 TPBG HYOU1 STMN1 HOXD13 SLC2A6 TAGLN2 TOP2A LYPD1 CALM1 RGS17 MCTS1 PTPRH CYB5R4 PDCD10

Column: ncomms12601-s5.xlsx-TCF3-Groups
Caption: Supplementary Data 4GSEA results in transcription factor (TRANSFAC) analysis
Genes (708): CHRM1 SASH1 KCNIP2 PDLIM2 TRIM8 CNTN5 MATN4 VGLL1 STK26 SRCIN1 ACAA2 ABLIM3 ATP13A2 SNX10 NGFR LRRC8D KCNQ3 NBEA GDNF PER1 SYTL1 TUBA4A CYB5R4 CALB1 GJB2 IPO13 RGMA EML1 S100A16 PDE4B NTRK3 PAK3 TMEM65 PPARGC1B PDCD10 SSBP4 TEF EFEMP1 SORBS2 SMOC2 BCL6 RGS3 RELL2 SERTAD4 CXCL12 ACOX3 FAM81A ITGA6 DCN MDK TNNI1 LYSMD2 ITGA3 NFKBID RNF122 PCK1 GCH1 SSX2IP HYCC1 PCGF1 LEMD1 RASAL1 ANKRD22 NRIP3 BNC2 TUBA1C ZKSCAN7 APLN RPA3 OVOL1 TRMT9B NUP62 MMP16 ALCAM TDRKH SQLE DCAF17 SELENOP KBTBD8 CASZ1 CPNE1 UCHL5 SLC27A6 ANKHD1 NR4A1 KIF13B SLCO2A1 DPF3 EMILIN3 RFX3 SSBP2 MYOM3 CEP41 HYOU1 ALDH1A2 TRIM59 RUNX1T1 LMOD1 KCNH7 PPARGC1A STK40 ELOVL3 SLC7A8 ACADSB CACNA2D2 FGD4 ST3GAL5 ZFP36L1 PSMC3IP SLC1A7 XYLT1 NTRK2 LIMA1 EYA4 LPL NR1H3 BCL2 SLC25A35 POU2AF1 NEBL ANP32A KANK3 SCUBE2 RUNDC3A ADAMTS20 THRA MTSS1 PIP5K1B SRGAP1 PLCB3 PHYHIP GRIN1 PIGW H6PD CRLS1 NFE2 HOXB7 MIPEP ARVCF GNGT1 DCD LY6H PKP3 ASF1B SHANK2 DAGLA KCNN2 CPEB3 CASQ1 CFL1 CACNA1E KCNK13 FBLIM1 LRFN5 RAPGEF5 ADD3 DCLK2 DLG2 SYT1 IP6K3 TCF15 NPPC VDR HOXB6 GAB2 FBXO32 PCP4 TNS1 ABTB2 ANK2 GMPR WNK2 RTN3 TYMP TCF7 EIF4EBP1 GLI2 DMD BMP4 SLC60A1 MAGI1 TRIM55 IGF2BP1 CDC14A CHD2 DENND3 FXYD1 SLC44A3 PIGR TLE1 TMEM116 WNT10A NR3C1 GATM SNAP25 PIK3CD CDKN1C SP6 MGAT4B IQGAP2 POU3F3 TSLIG3A ERBB3 CER1 CCM2 BEST2 HCN3 GFRA1 ALG10 LRIG1 TMSB10 UBE2E1 DNMT3B ABCA2 TACC2 TSPAN8 MASP1 NCDN APOA2 LRRN4CL NCOA5 DAAM1 TAS2R38 NRG2 SPRY2 NRGN CA9 OSR1 ELAPOR1 ACVR1B JPT1 NR3C2 HDGF RAC2 CNTN4 ZDHHC2 FA2H SYNE1 IER5L KIT ENHO MB ITGB4 OSBPL7 NDRG4 CCDC78 TCP11L2 LTBP2 ACTA1 PRKAG2 PTHLH ADAMTS15 TOX2 ANK3 PSME1 ME3 ITGA7 CKB SCARA5 NRXN1 IRX6 NPAS2 FSCN2 FHOD1 TEAD2 RBL1 SORBS3 LPAR3 RBP1 BMP3 YBX3 GFAP GRIK5 E2F3 CLSTN3 MYBPC3 SV2B MPPED2 SLC4A10 AMD1 NETO2 NNAT ATP6V0A4 FBXL16 PTGFR NT5DC3 GPD1L NFIX SH3BGRL2 CTPS2 GADD45B DDAH1 MFAP4 CNKSR2 CRACR2B TNNT3 MCM7 FHL3 EGF SEMA4B IRF2BPL NPR1 GJB6 MRGPRF LBR MYH14 PADI4 ADRB1 DOK7 HIVEP3 RIN1 ELL3 CAVIN2 PDE2A FAM162A EBF1 SLITRK3 PIK3R1 JAZF1 NALF2 CHAC1 TNFRSF12A DLL4 KLF4 SOX10 MAPK12 S100A9 LYPD1 SORBS1 CIMAP1A LMX1A KRT17 MYLK KCNA5 VAMP2 SYT4 CYP1B1 LRP5 PAFAH1B3 RUNX1 SPRED2 CDON SLC27A2 JAG1 NR4A3 RFC1 ATP13A1 PRELP SRM WWC1 MAPK10 BEST3 BMX GRPEL2 EIF2AK3 CLCNKA FDPS TMOD1 DGKG SCG5 TACC1 MAZ FOXA1 BICDL1 PDZD2 SHARPIN AMMECR1 ELOVL1 GPT FOS UCHL3 DGKI LMO1 TNFRSF21 ADAMTS17 EXOSC3 TAFA2 PALM LGALS3BP SFN RNF19A RAB22A TMEM95 ANGPTL7 GCNT3 TMED9 CSRNP1 ITPR2 FUCA2 SIX2 NGF ADCY8 GRIN2A NRK RORC ARHGEF38 ENTPD3 RASGEF1B KCNQ4 PLA2G6 SYNGR1 OLFML2A PNPLA2 TLX2 AMOT FAM110A FBP1 GIPC1 AKAP1 WNT9B PNCK ADAM12 ERBB4 CLDN8 COL22A1 PLEC KTN1 LSR LMF1 RPS27A RGS7 SFRP1 S100A14 KCND1 SLCO4C1 GRIK3 CRELD1 MTUS1 ARRDC1 CD79A CHRNE RASD2 AXL GGN ADAM10 FGFRL1 FOXI1 DUSP4 KRT15 USP54 SMAD3 DIO3 ESRRG RHOD SCAMP5 SELENOK SKP2 MAPT IL11RA STK32A AK3 NEGR1 KRT19 SLIT2 SMOC1 PACSIN3 MAP1A JUP RNF152 WNT3 SSBP3 PLOD2 ASS1 YBX2 NOS1 TIGD7 CACNA2D3 ERN1 PODN CMTM4 ZBTB16 IGSF1 JADE1 PTPRO STK32C SERINC2 SELL ETS2 SMTNL2 ODC1 MLLT3 SFTPC FGF7 F12 ZBTB21 LRAT IRX2 SOX12 PLXNC1 CNOT6L ADAMTS19 NRXN3 NXPH1 CMTM8 DOC2A FGF11 PROX1 GUCY1A1 GRM1 CAMK2B UBE2L6 TGM1 BCL11A TMEM69 SNX25 SEMA6A LMO3 TMTC2 BCAS4 CLDN3 DUSP5 ZIC2 SH2D3C CELF3 SPTBN5 VKORC1L1 GATA2 STRA6 KCNK10 CDH3 STYXL1 CCDC148 FGF1 SMARCA2 CALM1 FGF13 AIG1 SV2A SSTR3 TSC22D3 DSCAML1 PLK4 YWHAZ CA10 UNC13D PDLIM3 RGS6 SGIP1 WNT3A FES KLF15 CNNM2 NPTX2 GATA3 HIF1A TAGLN2 YARS1 LLGL2 GAPDH OXR1 GABRA3 CNFN POLR3G PRKCQ STX1A JMJD1C ASPNAT SULF1 CADM2 MYLK2 APBA1 ARHGAP26 FCGBP POU2F3 SIM2 MFNG RIMS2 DLL1 ACVR2A ADRA1A SHH FGF9 TAC1 MTSS2 CHRNA1 PITX1 GABRG2 ARHGAP24 SSTR1 SLC24A2 CDCP1 RIMKLA AHCYL1 AKAP12 PARD3B MPHOSPH9 PLAAT3 ENOX2 RAG1 SLC4A1 MEIS2 RNF128 GPA33 UBXN10 PPTC7 CLCN1 SRMS SLC43A1 TMEM151A PDE11A ACLY PAQR5 CDYL2 GPR156 NECTIN1 NOL4 SIK2 PGM5 ANKRD13B PPARA LTBP3 STMN2 NTF3 MMP11 APOBEC4 SLC7A11 COBL GK TAS1R1 LRRN1 MYLIP SACK1H BMPR1B SAMD1 FCMR TMEM26 MYOCD RGS17 GRM8 ITGB6 POC1A ENGASE HOXA1 ATF5 SCN2B ARRDC3 HSD11B2 HMGCS1 MUSK SLCO3A1 PRDM16 FBXL6 SYNPO2L TXNDC12 SOX17 LONRF3 UBE2D1 NR4A2 OTX1 FOSB CITED2 OPHN1 EPS8 NTN4 FGF22 DHRS3 LAMC2 CXXC5 CRAT PAX3 RAB26 FZD4 SPEG MND1 SLC4A8 RRAGD DUSP9 GPD1 CORO2B HSD11B1 SOX15 ARTN SOCS3 ASB2 GPX2 RBM47 RASL12 RTN4 MAP3K5 P3H2 ETV1 SLAMF7 HSPBP1 HPDL DENND1B SH3RF1 KCND3 HS6ST3 SRGAP2 AP1S1 WNT6 TLCD4 TNNC2 CLDN5 GALE DGKD CCDC88B SEMA3A CCNJL ROR1 MFAP2 ZNF205 PLEKHH3 DSG2 NCAM1 SLC6A11 MSC PRSS3

Column: ncomms12601-s5.xlsx-LEF1-Groups
Caption: Supplementary Data 4GSEA results in transcription factor (TRANSFAC) analysis
Genes (526): RBPMS ENHO GRIN1 ZFP36L1 LYVE1 HAPLN1 ANK3 LTBP3 GDPD1 OLFM4 PDCD10 CCNG2 WNT7A FZD1 IL17RE ARHGAP12 SACK1H RTN2 PSMA5 PANK2 NUDCD1 RERE INHBB SCUBE2 B2M LMNB1 GRIK3 FGD4 BTG2 ACTL6A SNX1 DNMT3B SERINC2 ZCCHC24 PPM1K BMPR1B MEIS2 MON1A FBLN1 REEP1 NXPH1 RTN4 CDO1 ZFPM2 PRTFDC1 KIF20A LHX9 SLC26A6 STK40 MMP16 ODC1 VPS72 GREB1L FES TNNC1 PPP4R1 CDON NCOA5 KRTAP17-1 PTPRT BTBD9 CLDN4 DCLRE1B TNFSF10 CEMIP2 LRP1 NFIL3 CDK6 VAMP2 SLC38A7 MITF RAB10 ENOX2 STMN2 USP5 CAP1 PLP1 CCNL1 RAD54B BCL11A NISCH RGMA TMEM69 DLL1 CA14 ADAMTS4 SEMA4B DDC MKRN3 KCTD12 RFLNB PTP4A1 CA9 ZNF280C ROGDI RAB22A EGR3 EPS8 SESTD1 LRRC2 PIK3CD GRIN2D RAB30 SUCNR1 EEF1A1 COL22A1 SLC7A11 BIN3 CMTM8 PLCB3 GSN SFN GFRA1 MET NEO1 DPF1 CAB39L ANP32A ADD3 PLSCR3 FAP BNC2 HSD11B2 LEMD1 ADAMTS12 VKORC1L1 RAC2 ATOH8 PGF PTPRO CHRM1 PDZRN4 ADAMTSL1 JPT1 IER5L RBFOX2 OMD LRAT CBY2 PIK3R3 SOBP NPBWR1 RHOBTB3 FZD7 CCNJL WNT3A SLC16A1 MASP1 FOXO3 NOL4 SHH OTX1 APEX1 CNGB3 SGIP1 TNNT3 RASAL1 SLC13A2 SLC2A6 TCF7L1 SORBS2 SOX10 RNF152 SCML1 CCNE2 COXFA4L2 SH3BP5 ST8SIA2 VGLL3 TEAD2 YBX2 USP54 ADORA1 PCDH9 CHMP1B NNAT CACNA2D3 RTN3 RBM41 WDR3 CHRDL1 PGAP1 XRCC2 SEMA3A MAFB KLF3 PAK1IP1 ACTB RCN2 ARRDC3 CCDC149 ATP1B3 ATP1B2 ANK2 SMARCA2 PARVB VASH1 SUN2 NFIX RASGEF1B CXXC5 TRPV4 MCTS1 GRIA3 IGF2BP1 AQP4 STXBP6 ESRRG CENPF PLOD2 CREB5 TRPC4 NFE2 HMGA2 GCH1 FJX1 ZFAND5 DGKB LMO3 RHOB NR3C2 MSX1 STMN1 KIT SYNPO2L CHD2 NR1D1 SEMA6D DKK2 STAT3 NOTCH2 CYP1B1 P3H4 JADE1 ADGRL3 KRT35 AKAP12 CLDN17 CDC25A MMRN2 CALCR RGN CNTN4 SCAF4 POC1A FOXA1 TRIM27 FOS DSG3 PRKAR2B CDC14A NR4A2 BCL6 OSBPL6 HEPACAM YWHAH TOX2 NEFM ABL1 NUP107 FOXD3 GRM2 TOB1 TF PCSK1 BMX SMAD3 ETV1 GLRA2 EGFL6 CCN1 ANGPTL7 ADCYAP1 DCX CDCA3 CEP41 SKA2 HMGCS1 GPC4 CDH12 RUNX1T1 HDGF ERBB3 LHX5 RRAGD PRDM13 GABRG2 PFN2 SEMA6A WNT3 SPRY2 TLR7 SLIT3 EOMES KLK12 ADAMTS9 YWHAQ FLRT3 SLCO5A1 POU3F3 CDKN1C SLC44A3 CIAO2A RBM24 COL11A1 DPYSL4 PALM TAX1BP3 HERPUD1 RALGDS DSG2 EIF4G1 KLHL6 TFAP4 ATR SRGAP2 PCSK2 DLL3 PLXNC1 NFIB DYNLT1 MAPT FGF10 NR4A3 DNAJB4 NRIP3 AHCYL1 EYA4 SLC4A1 OSR1 HSPH1 LRP5 TNFRSF21 KAT6A TRPC5 DMD MAPK6 TCF15 SH3BGR RHEBL1 FAM81A PSMD2 ATF7 CCND1 MMP14 MTUS1 TMEM47 ESM1 PTGFRN PRR11 LMF1 ROR1 CELF3 ACVR1B ARIH1 ADAMTS19 TRIML2 LRRTM1 FHL3 SYNGR1 RGS3 ZBTB16 GCNT2 SNCG LSR STX11 JUND NOSIP ARHGAP6 WSB2 NDRG2 GPRC5C VAX1 APOD ASPNAT OPHN1 CITED2 GJB6 CGNL1 SEC61A1 ACACA TEF GGN PDCD4 SLC2A12 FSD1L HOXD13 CNTFR SEZ6L2 SERTAD4 CDC42EP4 PTPN21 MAGI1 ZNF485 P2RY2 NRAS DLX1 CBX3 BASP1 IZUMO1 SANBR ACVR2A HPSE2 MPPED2 LDB2 SLC38A1 PACSIN3 CS CCDC80 SRPX PIK3R1 EIF4G2 FGF9 PCNA TMPRSS2 LRRN1 MCF2L BMI1 MAP1B XPR1 HOXC11 MAT2A TSC22D3 CKB HOXB7 PRICKLE2 CHPF ARHGAP24 CDH3 PROX1 PTH1R RECK LRRC20 PANK1 WNK2 MYH14 PORCN CDK5R1 KRTAP13-2 CNKSR2 HOXB6 SAAL1 TACC2 DPH2 KREMEN1 DUSP7 GABRB2 SSBP3 CSRNP3 PDE7A TGIF1 MDK RAB32 ACTR3 DSG4 DUSP1 PPARGC1A MCUB CPNE1 EFNA5 ATRNL1 RFX3 CACNA1E CHD1 ZDHHC2 ANKH CAVIN2 TES SHF RBFOX1 KCNK10 MCM7 DCLK2 DUSP4 MND1 MAP3K5 PDE4D PTK7 YWHAZ RAP2A ANKRD13B FRY SCGB3A1 ZSCAN12 JMJD1C SOX2 SYT4 DNAJC22 GAB2 TSKU KCNE4 MFAP2 TCF12 TPM1 CKAP4 GBE1 FAM110A RNF122 PLEC GPR12 IL6 FOXF2 SORT1 ABCC5 CSMD3 UCHL3 COL3A1 ZMIZ1 TAGLN3 CCT2 GAS7 TNIP3 KTN1 PAQR4 FHL1 ADGRD1 GATA2 MORF4L2 MEF2D MACROH2A2 LAMB3 HS6ST2 LGI3 SOX5 RNF24 THSD1

Column: ncomms12601-s5.xlsx-NFAT-Groups
Caption: Supplementary Data 4GSEA results in transcription factor (TRANSFAC) analysis
Genes (339): DLG2 EBF1 HMGCR MEOX2 ZBTB10 SNX25 TAC1 APOD LTBP2 ITIH3 SFRP4 MITF NR3C2 GSN FGF10 SLC26A7 EFHD1 VPS37B MAPK10 ABHD5 KCND3 PDLIM3 BMX TGIF1 SMAD3 FGF13 PID1 APBA1 ATP1A2 PLXNA4 ITGA8 NOS1 CDKL2 PDZRN4 UPP2 DKK2 KCNA1 CCDC80 CSAD BLID SHANK2 PDK3 NR4A3 LRP5 CHDH PYGB NFIA NTF3 NFATC2 LRRC2 ACO1 ACLY MRGPRF SASH1 STAT3 SLIT3 PODN LRRTM1 BICDL1 PDCD4 TOB2 TACC2 DES CILP PER2 TRIM8 ARHGAP6 CLDN19 LDHAL6B PRELP ANKHD1 IRS2 STMN2 UBE2B NNAT CD200R1 NR1D1 RUNX1T1 CREB5 PGRMC2 GLDN GATA6 NFKBID KRTAP11-1 PCDH10 GATA3 BCL11A GADD45B SLC2A12 HAO2 CNN1 RANBP3L CPEB4 RHOB PPP2R1B TFAP2B CSDC2 SOBP ITGA7 ACACA KRTAP4-1 BMP4 ETV1 CRAT TCF12 PALM2AKAP2 IRX6 PRG4 LDB2 TSC22D3 IL11RA SLC44A3 FGD4 NFIL3 SLC25A37 CDH20 ERBB3 LMO3 TPM1 JADE1 SCN2B LMOD1 PTGER2 DDC ADORA1 POU3F3 HAS2 GABRB3 LPIN2 RNF152 ARRDC3 EIF1 OLFML1 FOXD3 CITED2 GLRA2 PAX3 ETS2 DHRS3 ADAMTSL1 RGS2 GYPC PPFIA2 RERE ABL1 GCNT2 RASL12 MAML3 CFAP57 MAFF PDE1B DMD NRGN KLF11 RAI2 ADCY2 RNF128 SLN XPNPEP2 POU2F3 SPRY2 EMP1 PTCH1 ESRRG SMARCA2 TREX1 PDE4B NR3C1 RCAN2 IL13 SLC25A4 ARHGAP20 BCL6 PPM1B RUNX1 SEMA3A TMEM164 UBQLNL KRT32 ASPA RNF19A CABLES1 CFAP70 HSPB7 PPARGC1A OPHN1 TNNT3 ERBB4 EMILIN3 PPP1R1B PIK3R3 TNFRSF19 SORT1 SGK1 MLLT3 ADGRV1 CHD2 SLITRK3 AQP4 SLC43A1 ZFP36L1 PDZD2 NR4A1 DPF3 ADD3 DLL4 WNT3 ID4 ZFAND5 KRTAP17-1 MAP1B KCNQ4 HS6ST3 ZNF675 PDE4D KCNA5 PAMR1 USP36 TMEM97 NOL4 FGF7 GDPD5 OVOL1 TRARG1 ETV5 SMTNL2 DCLK2 NPAS2 CCN2 LRRN4CL SPTBN1 ANGPTL1 IL6 MAPK4 MC5R PDK4 STAC2 EHBP1 ANGPTL7 DCN BTBD9 SOX10 OMD SEMA6A KCNIP2 SERTAD4 TRMT9B EGR2 GDF10 CCL2 SOX5 OTX1 SH3BGRL2 AQP2 ZNF430 TLL1 CAB39L GAS7 CDKN1A QRFP BMP5 RAB30 RBFOX2 TMEM37 TNS1 CACNB1 ANKRD35 PPARA ESYT2 PRKAG2 EGF FAM81A SPRY1 GKN2 ZNF91 NDRG2 KRT25 PPM1K NFIB RDH11 BHLHE40 KCNN2 MAN1C1 SOX9 DPH1 NAP1L5 NR4A2 MAP2K3 DCLK1 ESPN SORBS3 SSBP2 JMJD1C PAK3 BNC2 MGP ADAMTS4 FOS RORA TMTC2 FAM107B CADM2 DAAM1 ADAMTS17 HEPACAM DGKG CCN1 EBP CPEB3 TMPRSS2 FGF14 ITPR1 CD68 LPL ZMIZ1 SIK2 ADAMTSL3 GTPBP1 MAP3K8 GRIN1 CCDC148 FHL5 ISYNA1 ATP1B3 HSD11B1 TBL1Y RORC WNT9B DLC1 APOLD1 FZD7 PHLDB1 PCSK5 VIT SRPX VGLL3 NFIX NFATC1 PCDH20

Column: ncomms12601-s5.xlsx-AP1-Groups
Caption: Supplementary Data 4GSEA results in transcription factor (TRANSFAC) analysis
Genes (181): LGI3 KRTAP13-2 MAMDC2 PPARGC1A ARIH1 DHRS3 CSRNP1 ACADVL THRB SMARCA2 DLG4 BMP5 MAP1A PDE1B SYTL1 PDZRN4 RNF144B SNPH CST6 NDRG2 GADD45B HSPB6 ZFP36L1 KRT15 CBFA2T2 TRIM8 DES PADI4 MCF2L SGCZ NR1D1 MYLK LONRF3 STK40 LYVE1 NRXN3 NLGN3 FAM81A DCX LRRC2 FGF9 KCNN4 CREB5 ANK3 RIMS1 OMD TAC1 KCND1 CHRM1 RERE ZFAND5 PTP4A1 NRXN1 GPR183 TLL1 HSPB7 CNOT6L KLF9 PODN KRT19 MNT LTBP3 SUOX CDC14A GABARAPL1 KY FGF13 XYLT1 MYBPH JAK2 ITPKC PCDH9 ETV5 RBP4 FADS3 COBL ASS1 DCLK1 SNCG CSN1S1 FGF10 DGKB ATP5F1A STARD8 CLDN4 G0S2 STMN2 ABCA2 AGR2 RTN4 PDE4D EMP1 ELOVL4 ATL1 GFAP PADI3 PTH1R EEF1A1 SYNGR1 PLEKHH3 GLI2 GPR3 ADCY8 MRGPRF FGF1 CLDN16 RUNX1T1 RPL39 SH3RF1 STX11 ESRRG KRT86 LRRFIP2 TREX1 VDR LMNA GAB2 PDLIM2 RTN3 IL6 LRRN4CL SGK1 PRX EPB41L1 NTN4 BICDL1 AQP5 TGIF1 ANKRD22 THBS1 MMP19 UBQLNL VTCN1 MAPK10 AMY2B PIK3C2G DLL1 GFRA1 PPP1R15A PKNOX2 TLN2 CD68 VEGFD LRP1 TBL1Y LGALS3 CIDEC TOB1 TSKU WNT3 ELOVL1 MITF RGS2 ADRA1A RCAN2 FAM180A CLSTN3 AKAP1 CDKN1A TCF12 VIT KRT25 MMRN2 NEBL VAMP2 FOXA1 ACSL3 LOXL4 GGN ADAMTSL1 MYH14 SFTPC TMEM95 HCN3 RUNX1 SSBP3 CDH23 RAB30 AIF1L DMD JAZF1

Column: ncomms12601-s5.xlsx-FREAC2-Groups
Caption: Supplementary Data 4GSEA results in transcription factor (TRANSFAC) analysis
Genes (184): SMARCA2 FGF10 ACSF2 NDRG2 LMO3 ROR1 MAFF NAP1L5 ERBB2 OSR2 PNPLA2 OLIG3 NTN5 ASPA PLPP3 DCN CBFA2T2 CSRNP3 TOB1 PDK4 SLC4A1 KCNA1 KAT6A CHD2 CDKN1A ACSL1 PROX1 UBXN10 PTGIS ATF7 DLC1 TRIM8 ABLIM3 APOA2 ZBTB16 NTRK3 KCTD12 RNF128 RAPGEFL1 RETREG1 CGA PXK RORA NR3C1 PTH1R KRTAP17-1 CCN2 DMD NFIB FOXD3 GRIK3 CPEB3 ANK2 NLGN3 GPRC5C LONRF1 PHLPP1 ZFP36L2 PTCH1 NFIX FOSL2 SLC26A7 ADRB1 INSR THRA PCDH9 EMP1 NR4A2 TGIF1 HSD11B1 TLE1 GCNT2 SERTAD4 VIT BMP4 BLID PANK1 RASGEF1B KLF9 MAML3 WEE1 VGLL3 SSBP3 GFRA1 EI24 SELENOP EFEMP1 CDKN1C KLF3 PPARGC1A MAPK10 TNS2 BMP5 DSG4 PLEKHH2 ABI3BP RANBP3L KRTAP12-3 DUSP4 ZNF423 FOXO3 TCF7L2 BCL11A ERBB4 PDE1A RORC NTF3 MRGPRF STK40 MATN2 SOX5 FGF14 EMX2 MAP3K8 FGF9 LIFR CHD1 NEO1 HIBADH GPBAR1 OSR1 PCSK5 NR4A1 DUSP1 PALM LRP1 CLDN8 PDZRN4 LGI1 BNC2 AXL SLC2A4 CLGN TSC22D3 POU3F3 RASD1 APOB TCP11L2 ZBTB10 CITED2 ARHGAP12 DYNC1I1 CCND1 WNK2 CXXC5 TRIM2 FOS MITF DNAJB4 KRT85 TSPAN8 EZH1 TLCD1 CCN1 BMP3 TNFRSF19 ELOVL6 ESRRG TCF12 LRP5 TRMT9B TCF7 ETV1 RCL1 TPRG1 SOBP NEBL RAB30 SCN4B CREB5 EHBP1 RUNX1 MYLK FRY JUNB CIMAP1C ETV5 KY TSPAN4 DHRS3 ADCYAP1 PDLIM3 CDKN1B PPP3CA

Column: ncomms12601-s5.xlsx-E2F-Groups
Caption: Supplementary Data 4GSEA results in transcription factor (TRANSFAC) analysis
Genes (57): RANBP1 POLR1G ARHGAP11A SASS6 MCM3 RRM2 PCNA MCM7 SNRPD1 PRKDC CDT1 TFAP4 RMI2 ADAMTS2 IER5L PKMYT1 MCM4 ATF5 TOPBP1 CAND1 SRSF1 NUP62 CDC6 RBL1 STMN1 CLSPN CDC45 E2F3 NECTIN1 KBTBD6 INTS7 E2F7 CDC25A GEN1 GINS3 GAPDH PCSK1 TMPO DCTPP1 SLC38A1 SLC9A5 PAQR4 PCLAF DNAJC9 MAZ CDK1 PRPS1 POLE4 H2AC12 MCM2 POLD1 FBXO5 FHOD1 SMC6 FANCD2 NELL2 PPP1R8

Column: ncomms12601-s5.xlsx-NFY-Groups
Caption: Supplementary Data 4GSEA results in transcription factor (TRANSFAC) analysis
Genes (165): CKS2 POLR3F M6PR GINS4 CEP41 EIF4G2 CCT3 SGIP1 H2AC21 TNFSF11 RGS4 ACTL6A NCAPD2 TUBA1C RFX5 STAT2 INSRR EAF2 CDKN3 CSE1L TPX2 BRIP1 SLC39A4 KIF23 CENPF CAND1 CLSPN MAZ HOXB6 B2M DNAJB11 QTRT2 RNASEH2A GABRR2 H1-5 CLTA H3C8 SHC1 SOX2 HDAC1 CDC45 PRPF31 H2BC9 ENTPD7 FAM162A HIF1A RAG1 RUNDC3A VAX1 GRIA3 AURKA MOSPD3 NPTX2 ESPL1 NCAPH HMGA2 MED21 PRMT5 ATP10D CDC25C NTRK1 BPGM WARS1 RAP2B ABI3 SLC7A11 GGCT STMN1 CALU SIX2 TROAP NOP56 IFI6 YARS1 PANK2 RGS3 MBD4 H3C7 TES UBE2C KIF20A CDC25A ERH SKA2 SLC26A6 H1-3 CPNE1 FAM110A SLC30A6 ASCL2 TDRKH ICAM5 IGF2BP1 TDO2 ASF1B PRND MRPL51 PPIL1 DSPP PSRC1 DLX1 MRPS12 ZSWIM3 SALL1 TOP2A INTS7 TBCB SGO2 ING2 TACC3 PRKDC ZNF281 RIMS2 BORA CACNA1A KBTBD8 CDH3 IER5L SSR4 POGLUT2 GNGT2 VWA3B YWHAZ ZKSCAN5 SFR1 STARD4 MCM7 CDK5R2 PIMREG H2AC20 NUP37 ARPC5 SNRPD2 CACNA1E RMI2 FKBP3 ARHGAP11A LRRC20 FGF11 C1QTNF6 MCM4 ORC6 ENAM RTN4IP1 GORAB RACGAP1 CCDC51 BUB1 HOXC11 CELSR3 ZSWIM1 CDK1 AP3M2 GPR50 AKR1B1 PLK1 TRADD TRAPPC1 HMBS PRR11 ACTB CCT7 H2AX NT5DC2 ST8SIA4
